Paper: PMC6956285
Gene lists read by software from the paper's tables and supplementary files (Rummagene). Names were converted to human gene symbols, whatever the organism studied; row order is not kept.

Column: ol-19-02-1351.nxml--Gene
Caption: (F5), NADPH oxidase organizer 1 (NOXO1) and Dickkopf WNT signaling pathway inhibitor 1 (DKK1 (**Table III**)  Optimized mRNA combinationHBBC4orf48MANEALCXCL3TRIM31TMEM200ASERPINE1F5NOXO1DKK1
Genes (10): F5, TMEM200A, SERPINE1, HBB, DKK1, CXCL3, TRIM31, MANEAL, NOXO1, NICOL1
